Paper: PMC11188625
Gene lists read by software from the paper's tables and supplementary files (Rummagene). Names were converted to human gene symbols, whatever the organism studied; row order is not kept.

Column: tpa-108-1551-s001.pdf-0-Unnamed_0
Genes (10): CD14 CD19 CD4 CD69 CD8A IL7R ITGA1 ITGAE NCAM1 PTPRC
